Paper: PMC6539745
Source: Rummagene, which extracts columns of genes from supplementary tables. Genes are given as human symbols even where the study used another organism, and not in the table's order.

Column: ijms-20-02331-s001.xlsx-Table_S2-Unnamed_2; ijms-20-02331-s001.xlsx-Table_S3-Unnamed_2; ijms-20-02331-s001.xlsx-Table_S4-Unnamed_2
Caption: Click here for additional data file
Genes (14): HDAC7, CFAP91, LRRC58, GSK3B, PCP4L1, VDR, TMEM106C, POPDC2, TOMM40L, COL2A1, GPR156, NDUFS2, NR1I2, COX17
